Paper: PMC11791217
Source: Rummagene, which extracts columns of genes from supplementary tables. Genes are given as human symbols even where the study used another organism, and not in the table's order.

Column: main.nxml-Table_2-Tumor_Gene
Genes (5): SMARCB1, NF2, PTEN, MEN1, TP53

Column: main.nxml-Table_3-Gene
Genes (8): TP53, NF1, PTEN, PTPRD, ERBB2, PIK3CA, IDH1, RB1

Column: main.nxml-Table_5-Gene
Genes (9): PRKAR1A, MEN1, NF1, GPR101, TSC2, DICER1, RET, CDKN1B, GNAS

Column: main.nxml-Table_7-Gene
Genes (9): TRAF7, SMO, KLF4, NF2, BAP1, SMARCE1, SMARCB1, POLR2A, TERT
